Gene lists read by software from the paper's tables and supplementary files (Rummagene). Names were converted to human gene symbols, whatever the organism studied; row order is not kept.

Genes (48): ASH1L, DOT1L, EHMT1, EHMT2, EZH2, JMJD1C, KDM1B, KDM2A, KDM2B, KDM3A, KDM3B, KDM4A, KDM4B, KDM4C, KDM4D, KDM5A, KDM5B, KDM5C, KDM5D, KDM6A, KDM6B, KDM7A, KDM8, KMT2A, KMT2B, KMT2C, KMT2D, KMT2E, KMT5A, KMT5B, KMT5C, NSD1, PHF2, PHF8, PRDM2, PRDM6, PRDM8, PRDM9, SETD1A, SETD1B, SETD2, SETD7, SETDB1, SETDB2, SMYD1, SMYD2, SMYD3, SUV39H2
Column: v1.xml-Table_1-Unnamed_0

Paper: PMC3826254
